Paper: PMC7450550 (part 3 of 4)
Gene lists read by software from the paper's tables and supplementary files (Rummagene). Names were converted to human gene symbols, whatever the organism studied; row order is not kept.

Column: 12920_2020_736_MOESM3_ESM.xlsx-LIHC-gene
Caption: The average ΔPCC and class label of each gene are available in Additional file **3**  Additional file 3 Average ΔPCC and class label of each gene in 7 types of cancer
Genes (2116): A1BG, A1CF, AADAC, AARSD1, AASS, ABAT, ABCC6, ABCG5, ABHD18, ABI3, ABL1, ABR, ABTB3, ACAP1, ACAP2, ACBD3, ACOT6, ACOX2, ACSM1, ACSM2A, ACSM2B, ACSM3, ACTA2, ACTR2, ADAM10, ADAM17, ADAMTS2, ADAMTS7, ADAMTSL1, ADAP2, ADAT1, ADCY3, ADCY4, ADGRA2, ADGRE2, ADGRF5, ADGRL4, ADGRV1, ADH1B, ADH6, ADM2, ADNP, ADRA2C, ADSL, AEBP1, AFF3, AFM, AGAP4, AGAP5, AGBL3, AGXT, AGXT2, AHRR, AHSG, AIF1, AIFM3, AKAP10, AKAP6, AKR1B10, AKR1C1, AKR1C2, AKR1C4, AKR1D1, AKR7A3, AKR7L, ALDH1A2, ALDH2, ALDH6A1, ALDOB, ALKBH7, ALOX5AP, AMBP, AMDHD1, AMIGO1, AMOT, ANAPC11, ANG, ANGPT1, ANGPTL6, ANK2, ANK3, ANKAR, ANKIB1, ANKRD17, ANKRD29, ANKS4B, ANKS6, ANLN, ANTXR1, ANXA1, ANXA10, AOAH, AOC2, AP2S1, APC, APCDD1, APLNR, APOA1, APOA2, APOA5, APOB, APOBEC3C, APOBEC3G, APOC1, APOC2, APOC3, APOC4, APOD, APOE, APOF, APOH, APRT, AQP9, AQR, ARFGEF2, ARHGAP11A, ARHGAP15, ARHGAP23, ARHGAP25, ARHGAP30, ARHGAP31, ARHGAP42, ARHGAP6, ARHGAP9, ARHGDIB, ARHGEF15, ARHGEF17, ARHGEF5, ARID1B, ARID2, ARL11, ARL13B, ARL6, ARL6IP4, ARMCX3, ARMCX6, ARSJ, ASF1B, ASGR1, ASGR2, ASH1L, ASPHD2, ASPM, ASPN, ASXL2, ATAD2B, ATAD3A, ATAD3C, ATAD5, ATE1, ATF2, ATP1B2, ATP2A3, ATP5F1D, ATP5F1E, ATP5MC2, ATP5ME, ATP5MF, ATP5MJ, ATP5PD, ATP6V1E2, ATXN1L, ATXN7, AURKAIP1, AURKB, AXL, AZGP1, B3GALNT1, B3GNT8, BACC1, BACH2, BAG4, BANF1, BASP1, BCHE, BCL6B, BCLAF1, BDH1, BDP1, BEST1, BEX3, BGN, BHLHE41, BHMT2, BIN2, BIRC5, BIRC6, BLM, BLOC1S1, BLTP1, BPTF, BRCA1, BRD10, BRMS1, BRPF3, BRWD3, BTAF1, BTF3, BTK, BUB1, BUB1B, BUD31, C10orf105, C16orf54, C18orf54, C19orf53, C1QA, C1QB, C1QBP, C1QC, C1orf162, C1orf210, C1orf35, C1orf54, C3AR1, C3orf70, C4BPA, C4BPB, C7, C8A, C8B, C8orf76, CABYR, CACNA1C, CALCRL, CALHM2, CALHM5, CALHM6, CAMK1D, CARD11, CARD16, CARD9, CARMIL1, CARMIL2, CARNMT1, CASP1, CASP8AP2, CASS4, CAVIN1, CBL, CBLC, CCDC112, CCDC12, CCDC13, CCDC138, CCDC152, CCDC17, CCDC186, CCDC3, CCDC40, CCDC68, CCDC80, CCDC82, CCDC87, CCL14, CCL18, CCL21, CCL4, CCL4L2, CCL5, CCNA2, CCNB1, CCNB2, CCNB3, CCNF, CCNI, CCNJ, CCNQ, CCNT2, CCR1, CCR2, CCR5, CCR6, CCR7, CD101, CD160, CD163, CD180, CD2, CD200, CD209, CD22, CD247, CD248, CD27, CD300A, CD300LF, CD33, CD34, CD37, CD3D, CD3E, CD48, CD5, CD52, CD53, CD6, CD69, CD72, CD74, CD84, CD86, CD8A, CD93, CD96, CDC20, CDC25A, CDC25C, CDC42EP3, CDC42EP5, CDC45, CDC6, CDCA2, CDCA3, CDCA5, CDCA7, CDCA8, CDCP1, CDH11, CDH5, CDH6, CDK1, CDK17, CDK8, CDKN2AIP, CDKN3, CDR2L, CDT1, CELF1, CELF2, CENPA, CENPE, CENPF, CENPH, CENPK, CENPL, CENPM, CEP170, CEP55, CEP97, CERCAM, CFHR1, CFHR2, CFHR4, CFHR5, CHAD, CHAF1B, CHCHD1, CHD6, CHKB, CHMP2A, CHRNA10, CHRNE, CIAO3, CIITA, CINP, CIP2A, CISD3, CKAP2L, CKAP5, CLCN3, CLDN11, CLDN14, CLDN3, CLEC11A, CLEC14A, CLEC1A, CLEC2B, CLEC3B, CLEC4A, CLEC7A, CLIP4, CLOCK, CLPP, CMKLR1, CMYA5, CNN1, CNOT7, CNOT9, CNRIP1, CNTN4, COL12A1, COL14A1, COL15A1, COL1A1, COL1A2, COL21A1, COL23A1, COL3A1, COL4A1, COL4A2, COL5A1, COL6A1, COL6A2, COL6A3, COL7A1, COL9A2, COMMD5, COPE, COPS9, CORO1A, CORO6, COTL1, COX4I1, COX4I2, COX5B, COX6B1, COX6C, COX7C, CPB2, CPN1, CPN2, CPXM1, CRB3, CREB1, CREB3L1, CREB3L3, CRISPLD2, CRKL, CRYM, CSF1R, CSF2RB, CSNK2B, CSPG4, CSPG5, CST7, CTBP2, CTDSPL2, CTSW, CTTNBP2NL, CUBN, CUTA, CX3CR1, CXADR, CXCL16, CXCL8, CXCL9, CXCR3, CXCR4, CYB5A, CYBB, CYC1, CYP2B6, CYP2C18, CYP2C19, CYP3A4, CYP3A5, CYP3A7, CYP4F12, CYP4F3, CYP7B1, CYP8B1, CYSLTR1, CYSRT1, CYTH4, CYTIP, CYYR1, DACT1, DACT3, DAO, DCAF1, DCAF13, DCAF17, DCHS1, DCLK2, DCN, DCTN6, DCUN1D1, DCXR, DDC, DDHD2, DDR2, DDX21, DDX49, DEF6, DEPDC1, DEPDC1B, DEPDC4, DHTKD1, DHX9, DIDO1, DIPK2B, DLGAP5, DMGDH, DMXL1, DNAAF8, DNAI4, DNAJC13, DNASE1L3, DNM3, DOCK10, DOCK2, DOK2, DOK3, DOK5, DPEP2, DPF3, DPM2, DPP8, DPY19L3, DPYSL3, DRAP1, DTL, DUSP4, DUSP9, DYNC2H1, DYNLL2, DYNLRB1, DYRK1A, E2F1, E2F2, E2F5, E2F7, E2F8, EBF3, EBI3, ECM1, ECSCR, ECT2, EDF1, EDNRA, EEF1A1, EEF1B2, EEF1D, EEF1G, EFEMP2, EFNB2, EFR3B, EGFL8, EGR2, EGR3, EHHADH, EID3, EIF3A, EIF3E, EIF3F, EIF3G, EIF3H, EIF3K, EIF4A1, EIF5A, EIF5AL1, ELAPOR2, ELF1, ELK3, ELOB, ELOC, ELOF1, EMB, EMCN, EME1, EMILIN1, EML6, EMP1, EMP3, EMSY, ENG, ENTPD2, ENTREP1, ENY2, EP300, EPB41L3, EPC1, EPC2, EPHA4, EPPK1, ERBB3, ERBIN, ERCC6L, ERG, ERLIN2, ERN1, ESAM, ESCO2, ESPNL, ESR1, ETS1, EVC, EVI2A, EVI2B, EXO1, EXOC3L2, EXOC6B, EXOSC4, EYS, EZH2, F11, F12, F13B, F2, F2R, F2RL3, F9, FABP4, FAM114A1, FAM151B, FAM161A, FAM162B, FAM167B, FAM168A, FAM171A2, FAM171B, FAM174C, FAM186B, FAM78A, FAM78B, FAM81A, FAM86B1, FAM91A1, FANCD2, FANCI, FAR2, FAT4, FAU, FBL, FBLN2, FBN1, FBP1, FBXL6, FBXO11, FBXO36, FBXO41, FBXO43, FCER1G, FCGR2A, FCGR3A, FCMR, FDX2, FEN1, FERMT3, FETUB, FGA, FGB, FGD2, FGD3, FGD6, FGF1, FGF12, FGG, FGL2, FGR, FHOD1, FKBP2, FLI1, FLNA, FLNC, FLT1, FLT4, FMNL1, FMNL3, FMOD, FNBP4, FNIP2, FOLR2, FOXA1, FOXA2, FOXA3, FOXF1, FOXJ3, FOXM1, FOXP3, FOXS1, FPR1, FPR3, FRRS1, FRS2, FSD1L, FSTL1, FXYD1, FXYD6, FYB1, FYB2, FZD2, FZD7, GAB3, GABARAP, GABPA, GADD45GIP1, GAL3ST4, GALNT7, GAN, GAS7, GASK1B, GATA3, GBP5, GCC2, GDAP1, GDPD1, GEM, GEMIN7, GFER, GGT5, GIMAP1, GIMAP4, GIMAP6, GIMAP7, GIMAP8, GINS1, GINS4, GJA4, GJB1, GLI3, GLIPR2, GLT8D2, GLYCTK, GMCL1, GMFG, GNA11, GNA15, GNAO1, GNB4, GNG11, GNG2, GNGT2, GOLGA4, GOLIM4, GOLM2, GOLT1A, GON4L, GPAA1, GPATCH8, GPC4, GPNMB, GPR132, GPR171, GPR183, GPR3, GPR34, GPR39, GPR4, GPR65, GPR68, GPRASP1, GPS1, GPS2, GPSM2, GPSM3, GPX2, GPX8, GRAP2, GRB7, GRIN2D, GSDMD, GSTA1, GSTA2, GTF2H3, GTF2I, GTF2IRD2, GTF2IRD2B, GTSE1, GUCY1A1, GYS2, GZMA, GZMB, GZMH, GZMM, H1-2, H2AC18, H2AC6, H2AX, H4C8, HABP2, HACD2, HACD4, HACE1, HAL, HAO1, HAPLN3, HAPLN4, HAVCR2, HAX1, HCK, HCLS1, HCST, HDGFL2, HDGFL3, HEATR5B, HECW2, HEG1, HELLS, HEPH, HERC3, HESX1, HEYL, HGD, HGF, HHIPL1, HIGD2A, HINT2, HIPK1, HIPK3, HIVEP1, HJURP, HJV, HK2, HK3, HLA-A, HLA-B, HLA-DMB, HLA-DOA, HLA-DPA1, HLA-DPB1, HLA-DQA1, HLA-DQA2, HLA-DQB1, HLA-DRA, HLA-DRB1, HLA-DRB5, HLA-E, HLA-F, HMCN1, HMGA1, HMGB2, HMGCS2, HMGXB4, HMMR, HNF4A, HNRNPA3, HOXA4, HOXB2, HOXB4, HOXB6, HOXB7, HP, HPGD, HPR, HPX, HRAS, HRC, HROB, HS3ST1, HS3ST3A1, HSD17B2, HSD17B4, HSD17B6, HSF1, HSFX2, HSPA12B, HSPB2, HSPB9, HSPBP1, HSPG2, HTRA3, HVCN1, ICA1L, ICE1, IDE, IGFBP1, IGFBP7, IGSF6, IKZF1, IL10RA, IL12RB1, IL15, IL16, IL18, IL18BP, IL18RAP, IL22RA1, IL23A, IL2RB, IL2RG, IL3RA, IL6ST, INAFM1, INCA1, INCENP, INHBC, INMT, INPP4B, INPP5D, INTS11, INTS2, IPCEF1, IQGAP1, IQGAP2, IRAG1, IRAK3, IREB2, ISG20L2, ITGA10, ITGA11, ITGA2, ITGA3, ITGA4, ITGA9, ITGAX, ITGB2, ITGB3, ITIH1, ITIH3, ITIH4, ITK, ITPKB, ITSN2, IYD, JAK3, JAM2, JAM3, JHY, JMJD1C, JPH4, JRKL, JTB, KBTBD11, KBTBD4, KBTBD7, KBTBD8, KCNE4, KCNIP3, KCNIP4, KCNJ14, KCNJ2, KCNK1, KCTD12, KCTD20, KCTD9, KDM3B, KDM4D, KDR, KIAA1549, KIAA1958, KIDINS220, KIF11, KIF12, KIF13A, KIF14, KIF15, KIF18A, KIF18B, KIF20A, KIF20B, KIF23, KIF26A, KIF27, KIF2C, KIF4A, KIFC1, KISS1, KLF8, KLHDC1, KLHDC3, KLHDC9, KLHL20, KLHL27, KLHL28, KLHL29, KLHL6, KLHL8, KLRB1, KLRG1, KLRK1, KNG1, KNTC1, KPNA2, KRABD3, KREMEN1, KRIT1, KRTCAP2, L3MBTL3, LAIR1, LAMA3, LAMC3, LAPTM5, LARP6, LATS1, LBH, LBP, LBX2, LCA5, LCK, LCN2, LCOR, LCP2, LDB2, LEAP2, LEF1, LEKR1, LEMD3, LEPROT, LETM2, LGALS9, LGALS9C, LGR6, LHFPL6, LIF, LILRA2, LILRA6, LILRB1, LILRB2, LILRB3, LILRB4, LIMS1, LIN37, LIPE, LMNB1, LMO2, LMTK2, LOXL1, LOXL2, LRCH2, LRCH3, LRFN1, LRP8, LRRC2, LRRC32, LRRC40, LRRC8C, LRRK1, LSM10, LSM2, LSM7, LSP1, LST1, LTBP2, LTBP4, LXN, LY6G5B, LY86, LYL1, LYPD5, LYPLA2, LYSMD3, LZTS1, MACF1, MAD2L1, MAF1, MAGEE1, MAML1, MAML2, MAMSTR, MAN1C1, MAN2A1, MAP1A, MAP1B, MAP1LC3B, MAP1LC3B2, MAP3K13, MAP3K2, MAP3K7, MAP3K8, MAP4K1, MAP4K3, MAP6, MAPK1, MAPK8, MARVELD1, MARVELD2, MASP2, MAT1A, MBL2, MBLAC2, MBOAT2, MCAM, MCHR1, MCM10, MCM2, MCM3, MCM5, MCM6, MCM7, MCM8, MCPH1, MCTP1, MCUB, MDFI, MDM4, MDN1, MEA1, MED1, MED11, MED13L, MED23, MEF2B, MEF2C, MELK, METTL14, METTL26, MFHAS1, MFN1, MFRP, MFSD2B, MGAT3, MGP, MIA2, MIB1, MICOS13, MINDY2, MKI67, MLLT10, MLST8, MLXIPL, MMP2, MMP28, MMRN2, MN1, MNDA, MOB2, MORC3, MOSPD2, MPDU1, MPEG1, MPG, MPHOSPH9, MPL, MPV17L, MRC2, MRM3, MRPL12, MRPL13, MRPL14, MRPL2, MRPL20, MRPL22, MRPL23, MRPL24, MRPL27, MRPL28, MRPL36, MRPL38, MRPL52, MRPL53, MRPL54, MRPL55, MRPL58, MRPL9, MRPS12, MRPS15, MRPS16, MRPS18A, MRPS21, MRPS24, MRPS34, MRPS7, MS4A14, MS4A4A, MS4A6A, MS4A7, MSI2, MSR1, MST1, MTG1, MTTP, MTX1, MXRA5, MXRA8, MYBL2, MYCT1, MYH11, MYH3, MYL12A, MYL12B, MYL9, MYLK4, MYO18A, MYO1F, MYO1G, MYO7B, MYO9A, MYOF, MYOM2, NAA10, NAA38, NAALAD2, NACA, NAT1, NAV1, NAV3, NAXE, NBPF3, NCAPD2, NCAPG, NCAPG2, NCAPH, NCF1, NCF4, NCKAP1, NCKAP1L, NCOA2, NCOA6, NDC80, NDUFA11, NDUFA13, NDUFA2, NDUFA3, NDUFA7, NDUFAB1, NDUFAF8, NDUFB1, NDUFB10, NDUFB11, NDUFB2, NDUFB9, NDUFS6, NDUFS7, NEBL, NEDD1, NEDD8, NEFH, NEIL3, NEK1, NEK2, NEMP1, NENF, NEU3, NF1, NFAM1, NFIC, NFKBID, NFKBIL1, NGEF, NGF, NGFR, NHLRC2, NHP2, NIBAN1, NID2, NIPBL, NIPSNAP3B, NKG7, NKTR, NKX3-1, NLRC3, NLRP3, NME1, NME2, NME3, NMNAT3, NOC2L, NOP53, NOP56, NOS1AP, NOSIP, NOTCH3, NOTCH4, NOVA2, NPAT, NPDC1, NPHP1, NPHP3, NR0B2, NR1I3, NR2C2, NR2F1, NRXN2, NSD3, NSMCE1, NSMCE2, NUBP2, NUDCD1, NUDT1, NUDT17, NUF2, NUP153, NUP205, NUSAP1, NXPH3, OGDHL, OIP5, OIT3, OLFML1, OLFML2A, OLFML2B, ONECUT1, OPRL1, ORM1, ORM2, OSBPL8, OTC, OTUD4, OVCA2, P2RX1, P2RX7, P2RY13, P2RY14, P3H3, PABPC1, PAFAH1B2, PAH, PALM3, PAQR3, PAQR9, PARVG, PBK, PCDH12, PCDH17, PCDH18, PCK2, PCLAF, PDCD1LG2, PDCD6IP, PDE10A, PDE2A, PDZD8, PEAR1, PEBP1, PECAM1, PEG10, PELI2, PFDN5, PFDN6, PFN1, PGAM4, PGF, PGLYRP2, PGM5, PGP, PHACTR1, PHF19, PHF2, PHF20L1, PHLDB1, PHOSPHO2, PIF1, PIH1D1, PIK3C2A, PIK3CA, PIK3CD, PIK3CG, PIK3R5, PIKFYVE, PILRA, PIN1, PIP5K1A, PIPOX, PJA2, PKLR, PKMYT1, PKN2, PKP2, PLA2G12B, PLA2G5, PLAC9, PLAT, PLAU, PLAUR, PLB1, PLCB2, PLCL1, PLEK, PLEK2, PLEKHO1, PLEKHO2, PLG, PLK1, PLK4, PLPBP, PLPP2, PLPPR1, PLS1, PLVAP, PLXDC1, PLXNB3, PMEPA1, PMP22, PNMA6A, PNMA8B, PODN, PODXL, POLA2, POLD1, POLK, POLQ, POLR1H, POLR2H, POLR2I, POLR2J, POLR2K, POM121, POM121C, PON3, POU2AF1, POU2F2, PPAN, PPARGC1A, PPIP5K2, PPP1R12A, PPP1R14A, PPP1R1A, PPP1R2B, PPP1R3E, PPP2CB, PPP2R5E, PPP4R2, PPP4R3B, PPTC7, PQBP1, PRAP1, PRC1, PRCC, PRDM1, PRDX5, PRELID1, PRELP, PRF1, PRICKLE1, PRICKLE4, PRIM1, PRKAA2, PRKAR2A, PRKCB, PRKCH, PRKCZ, PRLR, PRMT6, PROC, PRODH, PRODH2, PROX1, PROZ, PRPF31, PRPF39, PRPF40A, PRRC1, PRRT1, PRRX1, PSD, PSENEN, PSMB1, PSMB3, PSMB4, PSMB6, PSMB7, PSMB8, PSMB9, PSMC1, PSMC5, PSMD13, PSMD4, PSMG3, PSTPIP1, PTAFR, PTEN, PTGDS, PTGER3, PTGER4, PTGES2, PTGIR, PTH1R, PTOV1, PTPN11, PTPN22, PTPN7, PTPRB, PTPRC, PTPRCAP, PTPRE, PTPRO, PTTG1, PUF60, PXDN, PXK, PYCR3, PYROXD2, QKI, RAB31, RAB3GAP1, RAB3GAP2, RAB4A, RABGAP1, RAC2, RACGAP1, RACK1, RAD51, RAD51AP1, RAD54L, RAD54L2, RALGAPA2, RALGAPB, RAMP3, RANBP2, RAPGEF6, RASA1, RASAL3, RASGRP2, RASGRP4, RASSF2, RBAK, RBBP4, RBBP5, RBIS, RBL1, RBL2, RBM42, RBP4, RCAN2, RCC1, RCSD1, RDH12, RECQL4, REL, RELT, REST, REV3L, RFC4, RFESD, RFX3, RFXANK, RGN, RGPD3, RGPD4, RGS1, RGS10, RGS5, RHOH, RHOJ, RIC1, RIF1, RIMBP3, RIPK4, RLF, RNASE4, RNASE6, RNASEK, RND2, RNF111, RNF168, RNF169, RNF180, RNF217, RNF43, RNPC3, ROBO4, ROCK1, ROCK2, ROMO1, RP2, RPGR, RPL10A, RPL11, RPL12, RPL13, RPL13A, RPL14, RPL15, RPL18, RPL18A, RPL19, RPL23, RPL23A, RPL24, RPL26L1, RPL27, RPL27A, RPL28, RPL29, RPL30, RPL31, RPL32, RPL34, RPL35, RPL35A, RPL36, RPL37, RPL37A, RPL38, RPL4, RPL41, RPL6, RPL7A, RPL8, RPLP0, RPLP1, RPLP2, RPP21, RPRD2, RPS10, RPS11, RPS13, RPS14, RPS15, RPS15A, RPS16, RPS17, RPS18, RPS19, RPS19BP1, RPS2, RPS20, RPS21, RPS23, RPS24, RPS27A, RPS29, RPS3, RPS5, RPS6, RPS6KA5, RPS7, RPS8, RPS9, RPSA, RPSA2, RRAD, RRAGC, RREB1, RRM2, RSF1, RSPRY1, RSRC1, RTL8A, RTL8B, RTL8C, RUMY2, RUMY4, RUNX3, RUVBL2, S100A4, S100A8, S1PR4, SAA4, SACK1G, SALL1, SAMD4B, SAMD5, SAMSN1, SAP30BP, SARAF, SARDH, SASH3, SATL1, SBF2, SBK1, SBNO1, SCAMP3, SCG5, SCML4, SCN4A, SCN9A, SCNM1, SCYL2, SEC14L2, SEC23IP, SEC24A, SECISBP2L, SELE, SELENOP, SELPLG, SENP6, SENP7, SERF2, SERINC5, SERPINA10, SERPINA4, SERPINA7, SERPINC1, SERPIND1, SERPINF2, SETD2, SETD5, SF3B1, SF3B4, SF3B5, SFN, SFRP4, SGCE, SGO1, SGO2, SGSM1, SH2D1A, SH2D2A, SH2D3C, SHANK2, SHARPIN, SHCBP1, SHH, SHPRH, SHROOM4, SIDT1, SIGLEC1, SIGLEC10, SIGLEC7, SIGLEC9, SIM2, SKA1, SKA3, SKIC3, SLA, SLA2, SLAMF6, SLAMF7, SLAMF8, SLC13A5, SLC15A2, SLC16A4, SLC17A1, SLC17A3, SLC17A4, SLC19A3, SLC22A10, SLC22A25, SLC22A4, SLC22A7, SLC22A9, SLC23A1, SLC25A27, SLC25A40, SLC27A5, SLC2A2, SLC2A4, SLC30A10, SLC30A6, SLC38A3, SLC38A5, SLC38A7, SLC39A5, SLC44A3, SLC67A1, SLC6A13, SLC6A16, SLC7A6OS, SLC7A9, SLC8A1, SLC9A1, SLC9A9, SLCO1B1, SLIT3, SLK, SLMAP, SMC2, SMC3, SMC4, SNAI3, SNF8, SNPH, SNRNP25, SNRPA, SNRPB, SNRPC, SNRPD2, SNU13, SNX12, SNX13, SNX20, SOX17, SOX5, SOX7, SP1, SP3, SP4, SPA17, SPAG7, SPARC, SPATA13, SPATA18, SPC25, SPDYE6, SPEF2, SPG11, SPI1, SPIN1, SPINT1, SPN, SPOCK2, SPRN, SPTB, SPTBN4, SPTBN5, SPTLC2, SRA1, SRGN, SRL, SRXN1, SSC5D, SSNA1, SSTR1, SSU72, ST8SIA4, STAG1, STEAP4, STEEP1, STIL, STING1, STKLD1, STMN1, STRN, STT3B, STUB1, STX8, SULF1, SULT1A1, SULT1A2, SULT2A1, SUMO1, SURF1, SURF2, SYCE2, SYK, SYNCRIP, SYNPO2, SYT11, SYTL3, TACC3, TAF13, TAF1A, TAF2, TAF4, TAGAP, TAGLN, TAL1, TAOK1, TAP1, TASL, TATDN1, TBL3, TBX21, TBXA2R, TBXAS1, TC2N, TCEAL6, TCEAL9, TCF12, TCF15, TCF19, TCF4, TEDC2, TEK, TET3, TF, TFEC, TFR2, TGFB1I1, TGFB3, TGM3, THAP3, THBD, THBS2, THSD7A, THY1, TIA1, TIE1, TIGD5, TIMM50, TIPE2, TK1, TKT, TLE6, TLR7, TLR8, TM4SF5, TM6SF1, TMC8, TMED7, TMEM119, TMEM139, TMEM14B, TMEM14C, TMEM150B, TMEM150C, TMEM156, TMEM169, TMEM176A, TMEM176B, TMEM184C, TMEM204, TMEM217, TMEM219, TMEM38A, TMEM98, TMF1, TNC, TNFRSF10A, TNFRSF11A, TNFSF13B, TNIK, TNKS2, TNPO3, TNRC6B, TOGARAM1, TOMM40, TOMM6, TOMM7, TOP1, TOP1MT, TOP2A, TOPBP1, TOR1AIP2, TP73, TPR, TPX2, TRAF3IP3, TRAPPC1, TRAPPC2L, TRAPPC3, TRAPPC5, TRIM11, TRIM16, TRIM44, TRIM56, TRIM59, TRIM6, TRIM69, TRIO, TRIP13, TRIR, TROAP, TRPC1, TRPC6, TRPM7, TRPM8, TRRAP, TRUB1, TSHZ3, TSLIG1, TSNAXIP1, TSPAN10, TSPAN18, TSPAN32, TSSC4, TSSK3, TSTD2, TTBK2, TTC1, TTC39B, TTK, TUBA1A, TUBA1B, TUFM, TUSC3, TUT4, TXLNG, TXNRD1, TYMS, TYROBP, UBA52, UBE2C, UBE2J2, UBE2S, UBE2T, UBE3C, UBL5, UBR1, UBXN1, UBXN10, UBXN4, UBXN7, UCP2, UCP3, UEVLD, UGCG, UGT1A6, UGT1A9, UGT2A3, UGT2B10, UGT2B11, UGT2B7, UHMK1, UHRF1, UPB1, UPF2, UQCC3, UQCR10, UQCR11, UQCRB, URM1, USF3, USH2A, USHBP1, USP12, USP16, USP33, USP34, USP6, UST, UTP23, UXT, VASH2, VAV1, VCAN, VCPIP1, VDR, VEGFC, VEGFD, VEZT, VGLL3, VHL, VIL1, VIM, VNN1, VPS13B, VPS13C, VPS28, VPS37A, VPS50, VPS72, VSIG4, VTN, VXN, WAC, WAS, WDFY4, WDHD1, WDR11, WDR26, WDR46, WDR62, WDR72, WDR74, WDR76, WFDC1, WIPF1, WIPF2, WNT11, WWC2, XAB2, XDH, XPNPEP2, XPO7, XRCC6, XYLT1, YLPM1, YTHDC2, YTHDF3, ZAP70, ZBP1, ZBTB11, ZBTB20, ZBTB37, ZBTB43, ZC3H11A, ZDBF2, ZDHHC11, ZDHHC17, ZDHHC21, ZEB2, ZFP28, ZFP30, ZFPL1, ZFPM2, ZFR, ZFTRAF1, ZMAT5, ZMYM1, ZMYM4, ZMYND15, ZNF107, ZNF12, ZNF14, ZNF141, ZNF175, ZNF223, ZNF225, ZNF227, ZNF236, ZNF256, ZNF28, ZNF280C, ZNF281, ZNF287, ZNF300, ZNF304, ZNF318, ZNF404, ZNF41, ZNF415, ZNF420, ZNF432, ZNF439, ZNF45, ZNF469, ZNF487, ZNF491, ZNF501, ZNF502, ZNF521, ZNF525, ZNF528, ZNF543, ZNF548, ZNF549, ZNF551, ZNF558, ZNF567, ZNF568, ZNF570, ZNF571, ZNF576, ZNF581, ZNF583, ZNF585A, ZNF585B, ZNF593, ZNF610, ZNF611, ZNF621, ZNF623, ZNF626, ZNF641, ZNF644, ZNF649, ZNF658, ZNF670, ZNF678, ZNF681, ZNF682, ZNF689, ZNF696, ZNF7, ZNF701, ZNF704, ZNF710, ZNF713, ZNF718, ZNF737, ZNF749, ZNF772, ZNF776, ZNF791, ZNF808, ZNF81, ZNF85, ZNF879, ZRANB3, ZWINT, ZXDA, ZZZ3

Column: 12920_2020_736_MOESM3_ESM.xlsx-LUAD-gene
Caption: The average ΔPCC and class label of each gene are available in Additional file **3**  Additional file 3 Average ΔPCC and class label of each gene in 7 types of cancer
Genes (1384): A2M, ABCA4, ABCA6, ABCA8, ABCA9, ABCC9, ABCD2, ABCE1, ABI3, ABI3BP, ACAN, ACAP1, ACKR1, ACP5, ACTA2, ACTG2, ACVRL1, ACY3, ADAM12, ADAMDEC1, ADAMTS12, ADAMTS2, ADAMTS8, ADCK5, ADCY5, ADGRA2, ADGRG3, ADORA3, AEBP1, AGAP2, AHRR, AIF1, AIFM3, AJM1, AKAP3, AKNA, AKR1C1, AKR1C2, AKR1C3, AKR7L, AKT2, ALDH3A1, ALDH3B2, ALOX5, ALOX5AP, AMY1A, AMY2B, AMZ1, ANAPC1, ANAPC2, ANGPTL1, ANGPTL2, ANK1, ANKLE1, ANKRD24, ANKRD29, ANKRD34A, ANKRD36B, ANKRD53, ANKS3, ANLN, ANO5, AOAH, AOC3, AP1S2, APBB1IP, APBB3, APOBEC3A, APOC1, APOE, APOL1, APOL2, APOL3, AQP4, AQP5, ARHGAP11A, ARHGAP11B, ARHGAP15, ARHGAP25, ARHGAP30, ARHGAP42, ARHGAP9, ARHGEF15, ARHGEF6, ARL10, ARMH1, ARTN, ASB2, ASF1B, ASPHD1, ASPM, ASXL2, ATAD2, ATAD5, ATG16L2, ATG4B, ATP8A2, ATP8B4, AURKA, AURKAIP1, AURKB, AZGP1, B3GAT2, BARX2, BCHE, BCL2A1, BCL6B, BDNF, BGN, BHMT2, BICDL2, BIN2, BIRC5, BLM, BMP3, BNC2, BNIPL, BOP1, BRCA1, BRF2, BRIP1, BRIX1, BTBD19, BTK, BTLA, BTN3A1, BTN3A2, BTN3A3, BUB1, BUB1B, BUD31, C11orf21, C16orf54, C16orf89, C19orf33, C19orf47, C1QA, C1QB, C1QC, C1QTNF7, C1orf162, C1orf35, C2CD4C, C2CD4D, C2orf72, C3AR1, C4BPA, C5AR1, C7, C8orf48, CA3, CACNA1D, CACNA1I, CACNG4, CALCRL, CALHM6, CAMK1G, CAMK4, CAPN10, CAPN13, CAPS, CARD16, CASP1, CASS4, CASTOR2, CATSPERG, CBARP, CCDC136, CCDC141, CCDC150, CCDC157, CCDC17, CCDC74B, CCDC78, CCDC80, CCDC87, CCDC89, CCL14, CCL19, CCL21, CCL4, CCL5, CCN4, CCNA2, CCNB1, CCNB2, CCNE2, CCNL2, CCNT1, CCR1, CCR10, CCR2, CCR5, CCR7, CCT2, CCT5, CD14, CD160, CD163, CD180, CD19, CD1C, CD2, CD200R1, CD22, CD226, CD247, CD27, CD28, CD300A, CD300C, CD300LF, CD33, CD34, CD37, CD3D, CD3E, CD3G, CD4, CD40LG, CD48, CD5, CD52, CD53, CD6, CD68, CD70, CD72, CD74, CD79A, CD79B, CD80, CD84, CD86, CD8A, CD8B, CD93, CD96, CDA, CDC20, CDC25A, CDC25C, CDC45, CDC6, CDCA2, CDCA3, CDCA5, CDCA8, CDH2, CDH26, CDH5, CDK1, CDK10, CDK2, CDK3, CDK5RAP3, CDKL2, CDKN3, CDO1, CDT1, CECR2, CENPA, CENPE, CENPF, CENPI, CENPK, CENPM, CENPW, CEP55, CETP, CFAP20DC, CFAP221, CHAD, CHAF1A, CHAF1B, CHD8, CHEK1, CHRDL1, CHRFAM7A, CIAO3, CIITA, CIP2A, CKAP2L, CKS1B, CLDN18, CLDN9, CLEC10A, CLEC14A, CLEC4A, CLEC5A, CLIC3, CLSPN, CLSTN2, CMKLR1, CNIH2, CNN1, CNRIP1, COCH, COL11A1, COL12A1, COL1A1, COL1A2, COL23A1, COL3A1, COL4A3, COL5A1, COL5A2, COL6A2, COL6A3, COLEC11, COPS6, CORO1A, CPA3, CPLX1, CPNE5, CPSF1, CR1, CRACR2A, CRTAC1, CRTAM, CRYBG2, CSAD, CSDC2, CSF1R, CSF2RB, CSMD2, CSNK1G2, CST6, CTAGE4, CTLA4, CTSE, CXCL10, CXCL11, CXCL17, CXCL5, CXCL9, CXCR2, CXCR3, CXCR5, CXCR6, CYBB, CYP21A2, CYP27C1, CYP3A5, CYP46A1, CYP4B1, CYTH4, CYTIP, CYYR1, DAB2, DACT3, DAPK3, DBF4, DCDC2, DCN, DDHD2, DDI2, DDIAS, DDO, DDX56, DDX60, DENND10, DEPDC1, DEPDC1B, DERL3, DHRS4, DHRS4L2, DIAPH3, DIPK2B, DIRAS1, DLEC1, DLGAP3, DLGAP5, DMBT1, DMKN, DNAAF11, DNAH11, DNAH7, DNAJC12, DNAJC21, DNAJC22, DNAJC5B, DOCK10, DOCK2, DOCK8, DOHH, DOK2, DOK3, DONSON, DPEP2, DPF3, DPP8, DRC11, DRC12, DSCC1, DTL, DTX3L, DUOX2, DUSP1, E2F2, E4F1, EBI3, ECM2, ECSCR, EDA2R, EFCAB6, ELFN1, ELN, ELOC, ELOVL4, EMCN, EME1, EMILIN1, ENTPD2, EOLA1, EOLA2, EPB41L2, EPHA10, EPN3, ERAL1, ERC2, ERCC6L, ERG, ESCO2, ESPL1, ESR2, ETV3, EVI2A, EVI2B, EXO1, EXOC3L2, EXOSC4, EZH2, F10, F13A1, FAIM2, FAM111B, FAM124B, FAM13C, FAM162B, FAM193B, FAM47E, FAM53A, FAM78A, FAM81A, FANCB, FANCD2, FANCI, FANK1, FAP, FASLG, FASTK, FASTKD4, FBN1, FBN2, FBXL6, FBXL8, FBXO27, FBXO45, FBXO5, FCER1G, FCGR1A, FCGR2A, FCGR2B, FCGR2C, FCGR3A, FCGR3B, FCMR, FCRL5, FEN1, FERMT3, FFAR2, FGD2, FGD5, FGF14, FGF7, FGFR4, FGL2, FGR, FHL5, FIBIN, FLI1, FLT3, FLT3LG, FLYWCH2, FMNL3, FMO1, FNDC1, FNDC8, FOLR1, FOLR2, FOS, FOXA2, FOXF1, FOXM1, FOXP2, FOXP3, FOXQ1, FPR1, FPR3, FREM1, FRMD5, FST, FUT6, FUT7, FXYD3, FYB1, FZR1, GAB3, GABRD, GALNT17, GAPT, GAS1, GAS2L3, GAS7, GBP1, GBP4, GBP5, GCSH, GFER, GFI1, GFRA1, GFRA2, GGN, GGTLC1, GIMAP1, GIMAP4, GIMAP5, GIMAP6, GIMAP7, GIMAP8, GINS1, GINS2, GIPC2, GJC2, GLS2, GLT1D1, GLT8D2, GMFG, GNG2, GOLGA6L10, GOLGA8A, GOLGA8B, GOLT1A, GPC2, GPR135, GPR141, GPR173, GPR174, GPR176, GPR18, GPR19, GPR3, GPR34, GPR39, GPR4, GPR55, GPR65, GPR82, GPR84, GPR85, GPRC5D, GPRIN2, GRAP2, GREM1, GRID1, GRID2IP, GSTM5, GSTT2, GTF2A1, GTF2IRD2, GTF2IRD2B, GTSE1, GYPC, GZMA, GZMB, GZMH, GZMK, H2AC20, H2AC6, H2AZ1, HACD2, HAL, HASPIN, HAVCR2, HBA2, HCK, HCN2, HCST, HDAC10, HDC, HDGFL2, HEG1, HELLS, HES2, HESX1, HFE, HIC1, HIGD1B, HIPK3, HJURP, HK3, HLA-A, HLA-B, HLA-C, HLA-DMA, HLA-DMB, HLA-DOA, HLA-DPA1, HLA-DPB1, HLA-DQA1, HLA-DQB1, HLA-DRA, HLA-DRB1, HLA-DRB5, HLA-E, HLA-F, HMMR, HNF1A, HNF1B, HNRNPA1, HNRNPA1L2, HNRNPA3, HOXA1, HOXA2, HOXB5, HOXB6, HOXB7, HPGDS, HPX, HR, HRC, HROB, HS3ST3A1, HSF1, HSF4, HSPA12B, HSPB2, HSPBP1, HTR7, HTRA3, HVCN1, ICAM3, ICAM5, ICOS, IFFO1, IFI30, IFI44, IFI44L, IFI6, IFIH1, IFIT1, IFIT2, IFIT3, IGSF6, IKZF1, IKZF3, IL10, IL10RA, IL12RB1, IL16, IL18RAP, IL21R, IL2RB, IL2RG, IL34, IL7R, INCENP, INHBA, INMT, INSYN1, IPMK, IQGAP3, IQUB, IRAG1, IRF1, IRF4, IRF8, IRX2, IRX5, ISLR, ISLR2, ITGA11, ITGA4, ITGAL, ITGAM, ITGAX, ITGB2, ITGB7, ITGBL1, ITK, ITPRIPL1, JAKMIP1, JAM2, JAML, JCHAIN, KANK4, KBTBD8, KCNAB2, KCND2, KCNE1, KCNH2, KCNJ10, KCNJ8, KCNK13, KCNN3, KCP, KIF11, KIF12, KIF14, KIF15, KIF18A, KIF18B, KIF20A, KIF20B, KIF23, KIF2C, KIF4A, KIFC1, KLHDC8A, KLHL11, KLHL4, KLHL6, KLRB1, KLRD1, KLRK1, KNDC1, KNL1, KNTC1, KPNA2, KPNA7, KRT86, L1CAM, LAIR1, LAMA2, LAMA4, LAPTM5, LAT, LAT2, LAX1, LBX2, LCK, LCN2, LCP1, LCP2, LDB2, LDB3, LEKR1, LHFPL6, LILRA6, LILRB1, LILRB2, LILRB3, LILRB4, LIPH, LMNB1, LMNB2, LMOD1, LONRF2, LPXN, LRRC14, LRRC15, LRRC2, LRRC25, LRRC45, LRRC4B, LSM1, LSP1, LST1, LTB, LTB4R, LTB4R2, LTBP2, LTF, LUM, LY86, LY9, LYPLA2, MAD2L1, MAF1, MAFB, MAGED4, MAGED4B, MAMDC2, MAP4K1, MAPK8IP3, MARCO, MASP2, MATCAP1, MB, MBNL3, MCF2L2, MCM10, MCM2, MCM4, MCM6, MCOLN2, MCOLN3, MEFV, MEI1, MELK, MEOX1, MEOX2, METTL1, MFAP4, MFAP5, MIER2, MKI67, MME, MMP2, MMP28, MMRN2, MNDA, MPEG1, MRC1, MRPL55, MRPS34, MS4A1, MS4A2, MS4A4A, MS4A6A, MS4A7, MSH2, MSH6, MSLN, MSR1, MSRB3, MSX1, MUSTN1, MX1, MXRA5, MYBL2, MYCT1, MYH11, MYL9, MYLK, MYLK3, MYO1F, MYOM2, MYOZ3, MYRIP, NAA15, NACA, NALCN, NALF1, NAPSA, NCAPD2, NCAPG, NCAPG2, NCAPH, NCF1, NCF2, NCF4, NCKAP1L, NCOA2, NDC80, NDUFS7, NEDD8, NEK2, NELL2, NFAM1, NFATC2, NFE2, NGDN, NICOL1, NKG7, NLGN4X, NLRC3, NLRC4, NLRP2, NLRP3, NME5, NOLC1, NOTCH4, NOTUM, NOVA2, NOX4, NPAS3, NR1I3, NR6A1, NRTN, NSD3, NUBP2, NUF2, NUP37, NUSAP1, NXPH4, OAS2, ODAD3, OIP5, OLFML1, OLFML2B, OMD, OPA1, OR2A4, OR2A7, OSCAR, OTOA, OVOL1, OVOL2, P2RX7, P2RY1, P2RY10, P2RY13, P2RY8, PABPC1L, PABPC5, PACSIN1, PAICS, PAK2, PALM3, PARP9, PARVG, PATL2, PAX8, PAXX, PBK, PCDH12, PCDH9, PCDHB9, PCDHGA9, PCDHGB1, PCLAF, PCNA, PCP4L1, PCSK4, PCSK9, PCYT1B, PDAP1, PDCD1, PDCD11, PDCD1LG2, PDGFRA, PDGFRB, PDZK1IP1, PEAK3, PECAM1, PERM1, PGAM2, PGCKA1, PHYHIP, PIF1, PIK3AP1, PIK3CG, PIK3R5, PIK3R6, PILRA, PILRB, PIM2, PIMREG, PITX1, PKMYT1, PKNOX2, PLA2G10, PLA2G2D, PLA2G4F, PLA2G5, PLAC9, PLD4, PLEK, PLEKHG4B, PLEKHO2, PLK1, PLK4, PLN, PLPP7, PLVAP, PLXDC2, PLXNB3, PLXNC1, PNMA8B, PNOC, PNPLA4, POC1A, PODN, POLDIP2, POLE2, POLN, POLQ, POLRMT, POSTN, POTEF, POU2AF1, POU2F3, PPARGC1B, PPAT, PPP1R14D, PPP1R16A, PPP1R16B, PPP1R1B, PPP1R2, PPP1R2B, PPP1R3G, PRAM1, PRC1, PRDM11, PRDM5, PRDM6, PRELP, PREX1, PRG2, PRKCB, PRKG1, PRLR, PROM1, PRORP, PRPF31, PRR11, PRR15, PRR22, PRR7, PRRX1, PRRX2, PRSS36, PSMB8, PSMB9, PSMC3IP, PSTPIP1, PTAFR, PTCH2, PTEN, PTGDR, PTGDS, PTGIR, PTHLH, PTPN22, PTPN7, PTPRC, PTPRCAP, PTPRO, PUF60, PUSL1, PVRIG, PWP1, PYCR3, PYGM, PYHIN1, QTRT1, RAB19, RACGAP1, RAD1, RAD51, RAD51AP1, RAD54B, RAD54L, RADX, RAI2, RAN, RANBP1, RASAL1, RASAL3, RASGRP2, RASGRP4, RASSF2, RASSF9, RBIS, RBL1, RCSD1, RDH16, RECQL4, REEP2, REST, REXO1, RFC4, RFC5, RFLNA, RGMA, RGN, RGS18, RGS9, RHBDL1, RHOJ, RHOT2, RIBC1, RIBC2, RIF1, RNASE2, RNASE6, RNASEH2A, RND2, RNF111, RNF123, RNF212, RNPC3, ROBO4, RRM2, RSAD2, RSPH1, RUMY2, RUMY4, RUNX1T1, S100B, S1PR1, SACK1D, SAMD14, SAMD3, SAMD9, SAMD9L, SAMHD1, SAMSN1, SASH3, SCEL, SCG5, SCGB3A1, SCML4, SCN7A, SCNN1B, SCNN1D, SCNN1G, SCUBE3, SEC31B, SELENOO, SELPLG, SEMA3D, SERPINA3, SFRP2, SFRP4, SFTA2, SFTPA1, SFTPC, SGCD, SGO1, SGO2, SH2B3, SH2D1A, SH2D3C, SH3TC2, SHARPIN, SHC3, SHCBP1, SHE, SHISA3, SHISAL1, SHISAL2A, SIGLEC1, SIGLEC10, SIGLEC5, SIGLEC7, SIGLEC8, SIGLEC9, SIRPA, SIRPB1, SIRPB2, SIRPG, SIRT6, SIT1, SKA1, SKA3, SLA, SLA2, SLAMF1, SLAMF6, SLAMF7, SLAMF8, SLC15A3, SLC16A7, SLC1A3, SLC25A18, SLC2A14, SLC31A2, SLC37A2, SLC6A14, SLC7A7, SLCO2B1, SMOC1, SNAPC4, SNX20, SOX2, SP140, SP5, SPAG5, SPARC, SPARCL1, SPC25, SPI1, SPIB, SPINK5, SPN, SPON1, SPSB3, SPTBN5, SRP54, SSC5D, SSNA1, SSTR1, STAC3, STAP1, STARD8, STAT1, STEAP1, STEAP2, STIL, STK31, STK32B, STK33, STKLD1, STS, STUB1, STX11, STX19, SULF1, SULT1C2, SUPT16H, SV2B, SYCP2, SYNPO2, SYT8, TACC3, TAF1C, TAF6, TAFA5, TAGAP, TAGLN, TAOK1, TAP1, TAP2, TASL, TBC1D10C, TBC1D3B, TBC1D3H, TBL3, TBX15, TBX21, TBX5, TCEAL3, TCEAL6, TCEAL7, TCF19, TCF21, TCF4, TDRD10, TDRD6, TEDC2, TEK, TELO2, TFEC, TGFB1I1, THBS2, THBS4, THEMIS, THSD1, THY1, TIE1, TIGD5, TIGIT, TIMELESS, TIPE2, TK1, TLR4, TLR7, TLR8, TMEM119, TMEM121B, TMEM130, TMEM139, TMEM156, TMEM273, TMEM52, TMEM63C, TMPO, TMPRSS6, TMSB15B, TMUB1, TNFRSF17, TNFRSF1B, TNFRSF9, TNFSF11, TNFSF13B, TNFSF15, TNFSF8, TNIP3, TOP2A, TOPBP1, TP63, TP73, TPSAB1, TPX2, TRABD, TRAF3IP3, TRAPPC5, TRAT1, TREM2, TRIM16, TRIM17, TRIM29, TRIM9, TRIP13, TRMT1, TROAP, TRPC4, TRPV2, TSFM, TSHZ3, TSPAN32, TTK, TUBB2B, TXK, TXLNB, TYMS, TYROBP, UBASH3A, UBE2C, UBE2S, UBE2T, UCP3, UGT8, UHMK1, UHRF1, UNC5B, UPK3B, USHBP1, USP19, USP2, USP44, VCAN, VSIG2, VSIG4, VTCN1, VWF, WAS, WDHD1, WDR76, WDR86, WDR90, WFIKKN1, WIPF1, WNT11, WNT9A, XAB2, XAF1, XCL2, XRCC2, YEATS4, ZAP70, ZBED3, ZBP1, ZBTB32, ZC3H12D, ZC3H3, ZCCHC18, ZDHHC20, ZEB1, ZEB2, ZFP36, ZFTRAF1, ZNF181, ZNF205, ZNF208, ZNF214, ZNF229, ZNF24, ZNF260, ZNF302, ZNF304, ZNF354C, ZNF367, ZNF385B, ZNF397, ZNF414, ZNF423, ZNF491, ZNF543, ZNF548, ZNF567, ZNF569, ZNF570, ZNF585A, ZNF585B, ZNF613, ZNF614, ZNF615, ZNF625, ZNF630, ZNF658, ZNF683, ZNF692, ZNF699, ZNF707, ZNF789, ZNF831, ZNF837, ZSWIM5, ZWILCH, ZWINT
